Paper: PMC5517099
Gene lists read by software from the paper's tables and supplementary files (Rummagene). Names were converted to human gene symbols, whatever the organism studied; row order is not kept.

Column: v1.xml-Table_4-Cytokine
Genes (8): IL1B, IL31, IL6, IL17F, IL10, IL22, IL4, IL17A
